Source: Rummagene, which extracts columns of genes from supplementary tables. Genes are given as human symbols even where the study used another organism, and not in the table's order.

Genes (32): AKT1, ANG, ANGPTL4, BIRC5, CAV1, CCN2, CSF1, CXCR4, ENG, EPHB4, ERBB2, F3, FGF2, FLT1, GDF5, HIF1A, HOXD3, IL18, IL6, ITGAV, ITGB1, ITGB3, KDR, MET, MMP14, MYC, PTEN, PTN, STC1, TNF, TNFSF15, VEGFC
Column: 134635.f1.pdf-2-Gene_Name
Caption: We showed that Mox-LDL inhibits EC motility and tubulogenesis and tried to uncover the molecular mechanisms behind this action. Supplementary Table I quantifies the expression changes of 94 genes known to be involved in angiogenesis under this Mox-LDL treatment while supplementary Tables II and III summarize the changes detected in miR expression. We showed in the «results» section that two of these expression changes are important for Mox­LDL action, namely those of HO-I and miR-22. For this purpose we used miR-22 inhibitors and supplementary Figure III illustrates a control experiment that showed that it indeed reduced Significantly miR-22 levels. We also overexpressed HO-I and showed that this was sufficient to mimick the action of Mox-LDL (supplementary Figure IV). We also attempted to uncover the final targets of HO-I action, and supplementary figures I and II suggest that this act ion is not mediated by a change in the expression or localization of the adhesion plaque components

Genes (36): ACVRL1, AGTR1, ANGPT1, ANGPT2, ANGPT4, ANGPTL6, ANPEP, BMX, CEACAM1, COL18A1, DLL4, EDN1, EFNB2, EPHA2, ETS1, FLT4, HGF, HPSE, IGFBP3, MIF, NOS2, NOS3, PDGFB, PECAM1, PGF, RAC1, SERPINE1, SPARC, SPP1, SSTR2, TEK, TGFB1, TIMP1, VEGFA, VEGFB, VEGFD
Column: 134635.f1.pdf-3-Unnamed_3

Genes (25): ANGPTL1, ANGPTL3, BSG, CCL2, CCN1, CXCL12, CXCR2, EPOR, FGF1, ID1, IL1B, ITGA5, LEP, MAPK7, MMP2, MMP9, NRP1, PTGS2, SERPINB5, SERPINF1, STAT3, THBS1, TP53, TYMP, VASH1
Column: 134635.f1.pdf-4-Unnamed_3

Paper: PMC4233670
